Gene lists read by software from the paper's tables and supplementary files (Rummagene). Names were converted to human gene symbols, whatever the organism studied; row order is not kept.

Genes (145): GAPDH, SUPT20H, USP33, DNM1L, STBD1, IFT88, TM9SF1, SREBF2, ATP6V0C, ATP5IF1, FEZ2, TSG101, SH3GLB1, LGALS8, SIRT2, POLDIP2, ATP6V1G2, U2AF1, DAPK1, TAB2, FNBP1L, VPS41, MTERF3, NSFL1C, U2AF2, ATG9A, RAB7A, DAP, HTRA2, STAM2, EXOC1, TBK1, WDR6, ADRA1A, STK11, VPS37B, ZKSCAN3, MTCL1, VPS11, ATP6V0E1, MAP1LC3B, MT3, TMBIM6, ATG5, UVRAG, TBC1D17, RAB5A, SH3BP4, PRKN, PLAA, VPS26A, PINK1, ITPR1, PARK7, EIF4G3, ACTL6A, RUBCN, RNF41, FLCN, TSC2, TLK2, SNX6, ATP6V1G1, UBA52, RRAGD, MCL1, NPRL2, TRIM17, PSAP, SQSTM1, TRIM13, RETREG1, UBQLN2, TRAPPC8, ATP6V1D, EIF4G2, PIM2, RPS27A, VPS4A, ROCK1, TECPR2, PIK3CB, RPL28, MTMR9, FBXW7, GNAI3, WDFY3, EEF1A2, ATP6V0A1, SPTLC2, RAB33B, LAMTOR2, UBC, ATP6V1A, PRKACA, BNIP3, ATP6V0E2, CLU, OPTN, PIK3C3, RNF5, EIF4E, VIPAS39, WAC, CALCOCO2, GABARAPL2, CAMKK2, MAPT, ATP6V1C1, LAMP2, ANXA7, ATP6V1E1, SNCA, RAB3GAP1, ATP6V1B2, ZBTB17, WBP11, HSP90AA1, PLEKHM1, RUVBL1, CAPN1, MARK2, SNF8, VPS13A, RIPK2, SRPX, GABARAPL1, TPCN1, HSPA8, TP53, FEZ1, RAB33A, CSNK2A1, LAMTOR5, ATP6V1H, NOD1, CDC37, CLTC, ARSB, RGS19, ATP6V0A2, ABL1, WIPI1, ATG13, CTSA
Column: 41598_2024_63371_MOESM2_ESM.xlsx-Gene_list-GSE202043-Autophagy_related_genes_used_in_clustering_analysis_for_normal_and_medulloblastoma_GSE202043

Genes (441): RRAGC, USP33, EXOC4, NPC1, STAM, HSP90AA1, HSPA8, PGA5, RNF5, BECN1, ABL2, VPS4A, SNX14, CDC37, LAMTOR5, STX12, EP300, STAM2, RPTOR, MUL1, PRKAG1, PRKACA, UCHL1, UBXN2A, UBB, VPS37B, ATG7, RRAGA, VPS39, DYNLL1, TMEM59, LAMP2, BMF, SNX5, ATG4D, FEZ1, RPS27A, MET, RAB33B, ULK3, FUNDC1, MARK2, EIF4G2, LARP1, PRKAG3, ATP6V1B2, VPS36, VPS41, ATP6V0E1, GFAP, SIRT1, TMEM74, HAP1, FBXO7, RAB7A, ATP6V1H, VCP, ITPR1, WDR41, SEC22B, TBC1D17, CASP1, VPS35, TIGAR, BAD, HGF, VPS37C, TP53INP1, SNX6, ULK2, WDFY3, RGS19, MAP3K7, IRGM, MTCL3, MLST8, AKT1, NBR1, TLK2, PTK2, TOMM20, TBK1, SPATA18, MFN2, TECPR2, DAPK1, WAC, DEPDC5, TBC1D14, ATP6V1C1, ATP6V1B1, UBQLN2, LAMTOR2, MAPK3, MTERF3, SCOC, FZD5, SIRT2, PIP4K2B, MAP1LC3B, PIP4K2A, KDR, TP53INP2, EIF4G3, PIK3R2, PSAP, HK2, HMGB1, ATG4C, VPS33B, VMP1, WDR6, PIK3CB, DAPK3, LARS1, RAB8A, TICAM1, GAPDH, PPARGC1A, MTCL2, CTSK, PLK2, TSG101, ATM, CHMP6, UVRAG, AMBRA1, NPRL3, ADRA1A, SNX32, WDR45, VPS13C, RAB3GAP2, UBXN6, FLCN, ATP6V1A, ATG12, SYNPO2, SNRNP70, ATP6V1D, KIF25, GSK3A, SPTLC2, ATG13, VPS26A, CHMP2B, VAMP7, TOMM7, MAPK8, POLDIP2, CLU, EPG5, CLTC, RNF185, RALB, HIF1A, LAMTOR4, PIKFYVE, TOMM5, ATP6V0C, ATG5, MFN1, SNAP29, PGA3, VPS29, HAX1, EXOC8, EIF4G1, LZTS1, PAFAH1B2, VPS16, CALCOCO2, UBC, VTI1B, SRC, VPS13A, SQSTM1, VPS37A, HDAC6, FUNDC2, NSFL1C, ATP6V0A2, PRKAG2, EIF4E, TOMM22, FBXL2, DCN, SH3BP4, EPM2A, GPSM1, WDR81, UBXN2B, BOK, SUPT5H, VPS11, CDK5, HSPB1, PRKN, HTT, SNF8, WIPI2, SNAPIN, GABARAPL2, UBQLN4, SLC38A9, KDM4A, MCOLN1, ADRB2, PRKAA2, TCIRG1, RAB12, U2AF1, VIPAS39, CTSA, CAPN1, TMEM208, HTR2B, TBC1D25, TRIM65, PRKAB1, LAMTOR1, CAPNS1, MVB12A, MTMR14, LGALS8, MAP1S, GNAI3, HERC1, TSC2, FOXO1, SMCR8, CASP3, ARSB, GBA1, ATP6V1C2, TBC1D5, ULK1, FYCO1, MTDH, GABARAPL1, WDR75, NRBP2, RAB24, PINK1, WBP11, CSNK2A1, PTPN22, ATG3, VTI1A, FNBP1L, TRIM21, TRIM22, TAB3, ERN1, ROCK1, PIK3C3, POLR3A, TECPR1, SREBF2, BNIP3L, PARK7, ZKSCAN3, TPCN1, CLEC16A, STX17, ATG4B, ATG14, ABL1, USP36, DAPK2, PGAM5, RNF41, WIPI1, RIPK2, KAT2A, CSNK2B, MCL1, NOD1, IFT88, SUPT20H, U2AF2, TRIM13, ANXA7, SREBF1, TP53, RPL28, ZC3H12A, GABARAP, TRIM8, IFI16, ATP6V0E2, ATG16L2, ATG101, PIK3CA, USP10, ATP6V0A1, LEPR, OPTN, MID2, EXOC7, TOMM40, QSOX1, ATG10, PSEN1, TRIM5, HTRA2, RAB1A, UBA52, ZDHHC8, VPS18, NHLRC1, MTMR3, TAB2, DRAM2, PHF23, USP30, RUVBL1, CTSD, VPS4B, MAP1LC3A, IFT20, USP13, TMBIM6, KAT8, HGS, STK11, DHRSX, FBXW7, PLK3, CDK5R1, MTMR9, SCFD1, CSNK2A2, CHMP4B, MTM1, RAB33A, SPTLC1, RB1CC1, SH3GLB1, VPS51, EI24, VPS33A, SNCA, RAB23, XBP1, HMOX1, MAPT, ATP6V1E1, CTTN, PIM2, ATP6V0B, WDR45B, VPS26B, NAPSA, NRBF2, ACBD5, SVIP, CLN3, LRSAM1, RRAGB, DYNLL2, TRAPPC8, VPS25, BNIP3, DRAM1, PIK3R4, ATG2A, RAB1B, YOD1, RAB39A, VPS28, ATG9B, ATP6V1G1, EEF1A1, ATG2B, UBQLN1, ATG9A, CISD2, RAB5A, ZFYVE1, ATP6V1G2, IKBKG, ATP6V0D1, PIP4K2C, PLAA, PIK3C2B, MTOR, LAMTOR3, TBC1D12, ATP13A2, TSPO, RASIP1, OSBPL7, VPS37D, LRRK2, TOMM6, SMURF1, NEDD4, DAP, ZBTB17, RAB39B, FIS1, SESN2, DAPL1, ATP6V1E2, EIF2AK4, GOLGA2, NPRL2, TRIM17, TPCN2, MTMR8, CHMP4A, TOLLIP, TFEB, MT3, DNM1L, BNIP1, TM9SF1, PACS2, TSC1, CHMP2A, PRKAB2, FEZ2, PLEKHM1, PRKD1, WASHC1, ATP5IF1, RHEB, BCL2, LIX1L, ATG4A, VTA1, CHMP3, ATG16L1, VDAC1, RAB3GAP1, RRAGD, EXOC1, ACTL6A, PRKAA1, WDR24
Column: 41598_2024_63371_MOESM2_ESM.xlsx-Gene_list-GSE148389-Autophagy_related_genes_used_in_clustering_analysis_for_normal_and_medulloblastoma_GSE148389

Genes (418): PLAA, UBQLN2, UBXN2B, SESN2, DNM1L, ABL2, ATG16L1, WDR45, PRKAG1, SQSTM1, PLK2, TOMM22, PRKD1, ATP13A2, VPS26B, TM9SF1, STAM2, RNF152, VPS25, HSP90AA1, MAP1LC3A, MEFV, YOD1, LAMTOR5, USP13, IFI16, MLST8, RIPK2, LAMTOR3, S100A9, CASP3, MT3, BOK, PINK1, UBB, PIK3R2, TFEB, ATP6V0A1, VPS39, IFT88, NEDD4, MUL1, EI24, TOMM70, EPM2A, MAP1S, PIK3CA, NBR1, TSC2, PIK3C2B, PTPN22, TRAPPC8, FBXL2, LEP, FUNDC1, HAP1, GSK3A, NPRL3, RPTOR, RAB12, ATP6V1B2, CASP1, WDR45B, LACRT, ULK3, CAMKK2, FEZ1, LARP1, FBXW7, CTSA, MAPT, NAPSA, IKBKG, NRBF2, EIF2AK4, EPG5, NLRP6, PIK3CB, ERN1, ADRB2, RAB1B, MTMR14, PYCARD, DAPK3, EIF4E, UBQLN1, KIF25, VPS4B, HMOX1, ATP6V0A2, ATP6V1G1, ANXA7, MAP1LC3B, OSBPL7, FEZ2, PIP4K2C, VPS29, VPS37D, TBC1D14, CTSK, RAB1A, GATA4, GAPDH, TAB2, LAMP2, DYNLL1, RAB33B, SNAPIN, RAB3GAP2, ATG2A, HIF1A, AKT1, GABARAP, FOXO1, ATG5, MID2, HDAC6, SH3GLB1, RRAGB, UCHL1, LAMTOR2, MTCL1, TICAM1, ATP6V1D, SPTLC1, CHMP2A, BMF, STX12, VPS41, TSPO, ZDHHC8, SPATA18, NHLRC1, MCL1, RETREG1, ATG16L2, BNIP1, CAPN1, HSPB1, ATP6V0E1, UBXN6, MFN2, ATG4C, TRIM5, ATP6V1E2, SRPX, TBC1D25, HMGB1, MAPK3, MTM1, CALCOCO2, FUNDC2, NOD1, SH3BP4, CSNK2A2, HTT, MAP3K7, ATG2B, RAB24, ATP6V0D2, EEF1A2, TMEM150B, PIP4K2B, GABARAPL1, UBA52, RPL28, MFN1, SNAP29, S100A8, MET, NRBP2, ADRA1A, MTOR, WIPI2, DRAM1, RPS27A, MTERF3, FLCN, NPC1, TSG101, ATG12, CHMP2B, DAP, ATG7, DEPDC5, TECPR2, USP30, ITPR1, STX17, UBQLN4, PIKFYVE, GFAP, TRIM17, RGS19, MTDH, KDM4A, PTK2, CDK5R1, ULK1, NPRL2, SCOC, GNAI3, UVRAG, SCFD1, VPS37B, VAMP8, PSEN1, VPS33B, RAB33A, ZBTB17, CLEC16A, CAPNS1, ATP5IF1, TBC1D17, RUVBL1, STK11, OPTN, TBC1D12, PPARGC1A, ATP6V1B1, HGF, ZC3H12A, CLU, VTA1, ACTL6A, VPS13A, TMEM208, GABARAPL2, MVB12A, SUPT5H, LRRK2, UBXN2A, PRKAB1, RHEB, PRKAA1, USP33, MAPK8, SREBF2, PRKAB2, KDR, HGS, SNX32, VPS26A, USP36, TOLLIP, PRKAA2, SMURF1, HAX1, LAMP3, FZD5, AMBRA1, TP53, LZTS1, VPS4A, PGC, VTI1A, TLK2, VPS37A, WDR81, DAPK1, RRAGC, VPS13C, SLC17A9, ATG13, ELAPOR1, RRAGA, LRSAM1, CTSD, EMC6, EVA1A, SUPT20H, ATP6V1C1, TRIM8, ROCK1, PRKACA, EXOC7, CTTN, PIK3C3, SNRNP70, BNIP3, TOMM40, SYNPO2, GBA1, LIX1, HERC1, TRIM21, DAPL1, PLEKHM1, WIPI1, HK2, CHMP4C, XBP1, SNCA, SRC, EIF4G3, TECPR1, SLC38A9, ATP6V0C, RAB5A, FBXO7, RB1CC1, MTMR9, TSC1, TPCN1, VPS37C, TPCN2, ATG10, ATP6V1A, VPS18, PARK7, TMBIM6, PSAP, HSPA8, HTR2B, ATG9A, DCN, PIP4K2A, SPTLC2, EIF4G2, KAT8, TOMM20, PIM2, PRKAG3, SEC22B, TP53INP2, BAD, TBK1, RAB39B, WDR6, STAM, PIK3R4, ATP6V0E2, EIF4G1, TAB3, MCOLN1, ATG9B, UBC, SVIP, LARS1, WBP11, CHMP6, DRAM2, RALB, TBC1D5, RAB23, IFNG, SIRT2, TMEM59, RAB8A, WDR24, NSFL1C, MARK2, VPS11, CHMP4B, FYCO1, U2AF1, BCL2, CDK5, LIX1L, RAB7A, PAFAH1B2, VCP, TCIRG1, TMEM74, VPS33A, ITGB4, USP10, ATG3, VDAC1, ATP6V0B, ATG4A, PRKN, EEF1A1, VIPAS39, GPSM1, ATP6V1H, CLTC, RNF41, EXOC1, ULK2, ATG14, ABL1, WAC, TRIM65, ARSB, TRIM22, TP53INP1, VPS35, RASIP1, SREBF1, POLR3A, VPS28, ZFYVE1, SNF8, MTMR3, RAB3GAP1, KAT2A, VPS36, GOLGA2, PLEKHF1, DYNLL2, CLN3, FNBP1L, ACBD5, PRKAG2, DAPK2, SNX5, WDR75, RRAGD, ATP6V1E1, SMCR8, WDR41, WDFY3, SNX6, RUBCN, ATP6V0D1, ZKSCAN3, EXOC4
Column: 41598_2024_63371_MOESM2_ESM.xlsx-Gene_list_MB_subgroup-1-Autophagy_related_genes_used_in_clustering_analysis_for_MB_subgroup_GSE85217

Genes (277): LZTS1, ARSB, DAPK1, ULK2, WIPI2, WDR41, EIF4G1, VPS33A, PGA5, ROCK1, UCHL1, EIF4G2, MET, SPTLC1, PIKFYVE, BCL2, NOD1, MTCL2, TICAM1, TOMM40, TMEM59, ATG4A, SVIP, NRBP2, SQSTM1, TRAPPC8, SNX32, TOMM20, CLU, EP300, ATG7, HMOX1, DRAM2, OPTN, PRKAG3, HAP1, HTRA2, CALCOCO2, SNRNP70, SPTLC2, TOMM6, SYNPO2, VPS33B, ACTL6A, BMF, PLK2, MAP1S, CSNK2A2, NEDD4, TPCN2, USP30, PRKAA2, PIP4K2A, USP36, ATG4D, EEF1A2, CASP3, STX12, RPL28, RAB3GAP2, UBQLN1, MTMR14, FEZ2, PLAA, PIK3R2, MFN1, FBXO7, ATP6V0E2, FEZ1, EIF4G3, KDM4A, SRC, ATG13, MLST8, OSBPL7, PRKACA, LEPR, NPRL2, VCP, VPS28, HSP90AA1, VPS37D, MTM1, PIK3C2B, ATP6V1B2, HK2, PIK3CA, MAP3K7, LARP1, LARS1, RPTOR, HTT, LRRK2, ERN1, WBP11, ATP6V0B, HSPB1, VIPAS39, XBP1, RAB39B, RAB33A, TOLLIP, ZC3H12A, ATG4B, TSPO, WDR81, ATM, RAB3GAP1, CLN3, PIP4K2C, SNX14, FBXW7, QSOX1, CHMP2B, EIF2AK4, TOMM22, STX17, RAB12, PIP4K2B, TRIM65, RRAGD, TOMM7, TPCN1, TRIM17, DAP, ZDHHC8, TM9SF1, YOD1, ATP6V0A2, MTCL3, UBXN6, NBR1, CISD2, VPS26A, ABL1, ATG9B, ATP6V1A, NPRL3, VTI1A, PIK3CB, TRIM22, SCOC, MTERF3, IFI16, GABARAP, SLC17A9, WIPI1, GAPDH, MTDH, TECPR2, U2AF1, TCIRG1, CDK5, VTA1, GOLGA2, USP33, FZD5, CTSA, TBC1D12, SIRT2, VPS4A, SCFD1, RAB1A, TLK2, DAPK3, TOMM5, EXOC4, SNF8, PAFAH1B2, SH3GLB1, RAB33B, ULK1, FBXL2, KAT2A, MTOR, VPS37C, MCL1, DYNLL2, CTSD, PTPN22, USP13, VPS36, RALB, ATG4C, HGS, ABL2, VPS13A, PLK3, TIGAR, RRAGB, WDR6, TFEB, DAPL1, SNX5, RASIP1, EEF1A1, TAB3, SREBF2, STAM2, ACBD5, MAPT, BOK, RNF152, TP53, CDK5R1, CAPN1, PTK2, WASHC1, ATG9A, SNAP29, CAMKK2, LAMTOR4, UBA52, GABARAPL1, SPATA18, IFT20, PGAM5, ATP6V1G2, RPS27A, VPS16, ADRB2, POLDIP2, TAB2, MARK2, ATG16L2, AMBRA1, PPARGC1A, LGALS8, MAPK8, SESN2, CHMP6, PRKAG2, PRKD1, FNBP1L, STK11, MCOLN1, DNM1L, SNCA, ATP6V1E1, EIF4E, TECPR1, ATP6V1C2, EI24, TBC1D25, RAB23, FYCO1, FLCN, TMEM208, ATP6V0E1, HERC1, NAPSA, RAB39A, VPS51, ATG2B, DAPK2, UBXN2B, PRKAB2, RHEB, WDFY3, MTMR3, MID2, TBC1D17, ULK3, VPS29, PHF23, TP53INP1, VPS4B, SMCR8, GFAP, SH3BP4, WDR24, ADRA1A, ATP6V0A1, UBQLN2, CLTC, PIK3R4, WDR45B
Column: 41598_2024_63371_MOESM2_ESM.xlsx-Gene_list_MB_subgroup_2-Autophagy_related_genes_used_in_clustering_analysis_for_MB_subgroup_GSE148389

Genes (62): MAPT, MTMR9, CALCOCO2, PRKD1, SH3BP4, EIF4G1, HMGB1, TBC1D25, PSAP, CAMKK2, DAPK1, SRC, PIK3R4, KDR, HIF1A, S100A9, TRIM22, TAB2, LRRK2, TRIM17, DAP, WIPI2, ULK1, ARSB, PIP4K2B, BNIP1, RIPK2, U2AF1, CDK5R1, FOXO1, YOD1, SNX5, GABARAPL2, ATG4A, USP10, ATP6V0C, VPS26B, DNM1L, SNCA, MAPK8, ACTL6A, SUPT20H, NOD1, PRKN, ATP6V0A1, ATP6V1E1, TP53INP1, EIF2AK4, BCL2, PINK1, PAFAH1B2, EEF1A2, TSPO, RAB39B, TBC1D17, BMF, TOLLIP, MAP1LC3A, GSK3A, TRIM5, ATP6V1B2, ATP6V0D1
Column: 41598_2024_63371_MOESM2_ESM.xlsx-Gene_list_LR_vs_HR-GSE85217-Autophagy_related_genes_used_in_clustering_analysis_for_MB_subgroup_GSE85217

Genes (95): SPATA18, ATG3, VPS37A, TRIM8, HTR2B, RAB1A, SCFD1, FBXL2, CASP3, LARP1, BNIP3L, QSOX1, UBXN6, MTCL3, HMOX1, TAB2, CLU, ULK2, MET, MTCL2, BOK, VPS26B, TP53INP2, VPS51, EIF2AK4, AKT1, SREBF1, STAM, EIF4G3, ATP6V1H, FOXO1, ZFYVE1, ARSB, MT3, FEZ2, ADRB2, MCL1, PTK2, RIPK2, ULK1, IFI16, LEPR, NEDD4, PIK3C2B, LRRK2, MID2, VIPAS39, TPCN1, ERN1, MTERF3, TSC2, RAB5A, MUL1, LAMP2, NBR1, VPS37B, PRKAG2, MTM1, MAPK8, NHLRC1, PACS2, LIX1L, BMF, RAB7A, SNRNP70, NRBP2, GFAP, MTDH, ATP6V0E2, DCN, WDFY3, RAB3GAP1, TRIM22, CHMP4B, PRKD1, CHMP2B, NPRL3, PSEN1, SNX6, TRIM5, MAP1LC3A, CISD2, EIF4G1, USP13, CAPN1, ATG2B, ATG14, VPS36, HDAC6, TMEM59, ATP6V1C1, DAPK1, TRIM13, HAP1, PSAP
Column: 41598_2024_63371_MOESM2_ESM.xlsx-Gene_list_LR_vs_HR-GSE148389-Autophagy_related_genes_used_in_clustering_analysis_for_MB_subgroup_GSE148389

Paper: PMC11169471
